Paper: PMC9915807 (part 1 of 2)
Gene lists read by software from the paper's tables and supplementary files (Rummagene). Names were converted to human gene symbols, whatever the organism studied; row order is not kept.

Column: media-2.xlsx-S2-Unnamed_9
Caption: 5,900 HCM cases, 68,359 controls and 9,492,702 variants with a minor allele frequency (MAF)>1% (**Supplementary Table 1**)
Genes (15): GSC HSPB7 ZFYVE26 BAG3 ACTBL2 ADPRHL1 CDKN1A MYBPC3 STRN TBX3 XPO7 PRKCA RNF207 SCAF11 SSPN

Column: media-2.xlsx-S8-Unnamed_6
Caption: 5,900 HCM cases, 68,359 controls and 9,492,702 variants with a minor allele frequency (MAF)>1% (**Supplementary Table 1**)
Genes (62): SPATS2L FOXN3 CASQ2 KIF20B TBX20 RPLP0 MLF1 MAP3K7 PLEKHA3 DEFB136 CRIM1 PLN BHLHE41 MITF CLCNKA KIAA1328 CRK IGF1R LRRC37A MTCH2 ATXN2 DERL3 PLEC DNAJC18 SREK1IP1 RSPH6A PLCG2 TCF7L2 FNDC3B KY PTK2 BAG3 ACTBL2 SLC30A2 HLF TFEB NCOA7 PRDX1 MTSS1 MAPRE2 CEP68 LSM3 YIPF5 FAAP20 FLNC SPON1 MYO18B NEDD4L ALPK3 VEGFA MYH6 MYOZ1 POC1B-GALNT4 TNP1 LMF1 PRKCA CDKN1A RNF207 PROM1 GJA1 TCAP IGFBP3

Column: media-2.xlsx-S8-Unnamed_7
Caption: 5,900 HCM cases, 68,359 controls and 9,492,702 variants with a minor allele frequency (MAF)>1% (**Supplementary Table 1**)
Genes (60): SLC6A6 HEY2 TBX20 SPATS2L FNDC3B PTK2 MITF IGF1R KANSL1 PROM1 DNAJC18 NEDD4L MTSS1 HSPB7 CCDC136 SMARCB1 RARRES1 PLK2 YIPF5 PGAP3 PLEC MCMBP NMB HLF DMWD CDKN1A SPON1 LMF1 TCF7L2 FKBP7 HSF2 MAP3K7 SH2B3 TRIM63 FOXN3 MYO18B SLC35F1 TESK2 PXN CASQ2 FAAP20 MAPRE2 MYOZ1 TPGS2 CEP68 PRKCA SSPN TFEB VEGFA CRIM1 MYO1C POC1B NGDN ADAMTS6 CMIP KIF20B FDFT1 EPHB1 RNF207 FNBP4

Column: media-2.xlsx-S8-Unnamed_8
Caption: 5,900 HCM cases, 68,359 controls and 9,492,702 variants with a minor allele frequency (MAF)>1% (**Supplementary Table 1**)
Genes (14): FHOD3 BAG3 RRAS2 FLNC TRDN VCL MYBPC3 TRIM63 CASQ2 ALPK3 TMEM43 PLN MYH7 TTN

Column: media-2.xlsx-S10-Unnamed_1
Caption: 5,900 HCM cases, 68,359 controls and 9,492,702 variants with a minor allele frequency (MAF)>1% (**Supplementary Table 1**)
Genes (41): HEY2 PTPN21 ADPRHL1 SIPA1L1 SSPN PRKCA RNF207 PROX1 TBX3 LMF1 PROM1 GMPR STRN HLF BAG3 SLC1A3 SRL GSC CCT8 MAPRE2 CDKN1A MYBPC3 MLIP FBXO32 RAPGEF1 ACTBL2 ADSL ERI1 MTSS1 SPATS2L COL4A2 FNDC3B SVIL PGR PDE3A CEP68 HSPB7 MITF XPO7 PXN NEDD4L

Column: media-2.xlsx-S13-Unnamed_3
Caption: 5,900 HCM cases, 68,359 controls and 9,492,702 variants with a minor allele frequency (MAF)>1% (**Supplementary Table 1**)
Genes (490): NADK2 HDDC2 MTSS1 SPPL2C SLC35G5 PXT1 PTGFR SPATA24 SMIM33 FHIP2B SERPINA3 MITF SESTD1 ING1 RSPH6A PEX10 RANBP3L GRTP1 MYLIP GNPNAT1 EML5 PAM16 CEP112 PLEKHM1 CTSH PCNX1 CEBPZOS IL18RAP ACOT7 L3MBTL2 RASSF8 SACK1A FAAP20 EIF3A CEBPZ MMD SERPINA9 FAM167A GBP1 PLD1 HRURF DNAJA3 SERTAD2 SLCO1B3 TFDP1 TYW2 SMARCB1 GLIS2 FBXO46 PSMA1 LRRC1 PTPN14 PRKAB1 MTR INPP5F GPR153 ANXA13 KCTD18 ARL6IP5 RNF139 CD38 ADAMTS7 TMEM212 SPON1 REEP4 BACH1 ADCY9 PCID2 KLHL38 ZNF572 E2F6 GSC ERO1A MED27 CASKIN1 CHTF18 DMTN TPGS2 CCDC141 MCMBP SEMA3G RAET1E DMPK RWDD2B ZC3H14 ACSL5 DEFB134 SERPINA1 RPLP0 SERPINA2 LRRC37A QPCTL SACK1F ALPK2 SEC11A SERPINA11 NAXD HINT3 KCP USP17L8 XPO7 CFAP70 NEIL2 CCT8 SLC28A1 ALPK3 TRAF7 ZNF705B PAIP2 PROM1 BTBD18 CRHR1 FAM78A AOX1 CEP68 KIAA1328 DDTL BLK ARHGEF19 SLC67A2 WDR73 STING1 PKN2 SLC9A2 DMWD CHRNB4 SERPINA5 GPR137C COX11 SLC35F1 SLC9A4 SQLE DDT NPM2 ZSCAN30 MYOZ1 LGALS8 RBMXL1 PRKCZ MCHR1 KCTD20 FBXO32 ZBTB17 LAMP1 COQ5 GRK5 LRP11 CLCNKA MSI1 C6orf89 SRSF3 BRICD5 FAM86B1 UCK1 CHRNA3 ATP8B1 HES2 USP33 DICER1 MSLN STXBP4 COPB1 ZDHHC6 TFAP4 ACTN2 CLDN23 NSMCE2 FAM131C NHERF2 ICMT FERMT2 IRF5 ITIH4 ZNF397 RGS10 SLC2A11 BAG3 PLN DCUN1D2 HEATR1 CEP85L USP16 PGP ZZZ3 PDE3A PDE8A CPNE5 NCOA7 RAB44 ZSCAN2 KANSL1 SGSM3 SOX8 HEY2 ZHX1-C8orf76 TINAG CHCHD10 MRPS16 KLHL31 DEFB136 GBP2 LMF1 TYW5 CAND2 TAPT1 ATP4B TECTB FGFBP2 CYP2R1 SRL ZNF396 HEATR5B ATP6V1F RAB1A NEDD4L OR9Q2 NDST2 TMEM100 BHLHE41 ADPRHL1 FGF17 ACTBL2 PDIA6 GRK1 ZNF24 ERO1B PSMA4 ROCK2 GLYCTK EDARADD TNFRSF25 ARHGAP27 NEXN VPREB3 FLNC OR9I1 PROX1 GIPC2 APOH MKRN2OS MOCOS VTI1A TBX3 TCF7L2 CTNND1 E4F1 GMPR PPARG CUL4A FBLIM1 DYNLL1 FNDC3B COL4A2 PXN USP54 LMOD3 LTN1 KATNA1 RPL32 MAP3K7CL MFHAS1 VPS54 SSTR5 BST1 TTN CPLANE2 C1QTNF8 C22orf15 FAM194C KCNK10 RER1 PLA2G1B GOLGA6L4 TIAL1 MORF4L1 CCDC174 MRTFA RNF217 OR9Q1 TNPO3 CORO7 LPIN1 CFAP74 SERPINA4 LSM3 ERI1 MLST8 PDE3B STK38 RNF207 FUBP1 SIRT4 PJVK TWF2 FEZ2 ENTHD1 DNASE1L2 CALCB DERL3 MAPT TRMT11 PRKRA AFTPH MT1HL1 HYKK RYR2 MALT1 SLC66A3 NUDT13 FGFBP1 OR6Q1 HLF SLCO1B3-SLCO1B7 MIGA1 LRRC37A2 MAPRE2 USP17L3 XPC SMIM36 SLC6A6 GCN1 PLCH2 SPATS2L SELENOF NPHP4 SEC23IP CHRNA5 ACTR2 ZBED11 TATDN1 SYMPK MORN1 EIF2AK2 NDUFB9 GINM1 FKBP7 TTC8 RRAS2 PCTP RAB35 ECSCR SLC1A4 DEFB135 PPIL1 WDR82 LYZL1 ZNF592 CCDC136 ULBP2 FTCDNL1 RNF146 TMEM40 RAPGEF1 FMNL1 SVIL ZHX1 GBP3 TMEM43 GREB1 CTSB SMYD2 CTNNA1 GABRD WNT7A GHSR GBP7 SPEN POMT1 NTAQ1 TXNDC16 RPL22 NUDT18 CIMIP5 PRRC2B SSPN TMEM182 MKRN2 SGO2 HS2ST1 SYNPO2L CALU STAB1 SLCO1C1 TIMP4 ATAD2 MZB1 CAMK2G GRIP2 GPATCH11 SULT6B1 ECD NIPBL TNFSF10 RAB20 HEMK2 SLC9D1 MAIP1 SNRPD2 GFRA2 ZC3H12D ARHGAP42 CARS2 RAB26 VASN TNRC6B STYX IL33R SLC1A3 PSMC6 DNAJB4 C2orf69 SKI GRAP2 PLPP7 SLC23A1 TMEM52 CLCNKB PCMT1 RAET1G FOXA3 SRARP SPMIP1 KYAT3 ARL17A FDFT1 NTSR2 SIX5 DNAH1 PPM1M TOM1L1 RPUSD1 FAM91A1 PRAG1 DOK2 DDHD1 NISCH ADSL SELENOH FRMD4B SPRED2 PROB1 ZNF70 CORO7-PAM16 PI16 KLF6 COL4A1 PRKCA KCNAB2 AK5 CACNA1H FHOD3 PTPN21 HMOX2 RASGRF1 NOVA2 PLEKHA3 VIT SIPA1L1 IREB2 OPN1SW PGR NMB POFUT4 GNG13 INO80C NT5DC2 OR10Q1 CDKN1A SPATA7 RAF1 OR1S1 NDUFAF7 GTF2B PRRT1B OR1S2 MLIP DNAJC18 TSEN2 STRN LATS1 FBXL5 HSPB7 WASHC5 GARIN1B MMP11 NUP43 SERPINA12 CHCHD4 HES3 PKD1

Column: media-2.xlsx-S13-Unnamed_4
Caption: 5,900 HCM cases, 68,359 controls and 9,492,702 variants with a minor allele frequency (MAF)>1% (**Supplementary Table 1**)
Genes (9): NTAQ1 FHIP2B GARIN1B MRTFA SLC66A3 CPLANE2 STING1 PJVK SRARP

Column: media-2.xlsx-S14-Unnamed_1
Caption: 5,900 HCM cases, 68,359 controls and 9,492,702 variants with a minor allele frequency (MAF)>1% (**Supplementary Table 1**)
Genes (524): MED27 ATP6V1F TPGS2 MYPOP RNF139 MGAT3 SLC9A2 SLC35F1 NSF ZNF24 ZNF572 STIMATE CDC27 GLIS2 NDUFB9 PLAU CCDC8 NANOS2 ITIH3 RPL22 FHIP2B DTNBP1 PROB1 RTN2 FNDC3B USP33 USP54 TNRC6B GREB1 PROM1 PLA2G12B CHD5 WDR82 SIPA1L1 CDKN1A TNKS SLC28A1 RNF146 ECSCR NPM2 MSI1 SEMA3G UBE2D2 NHERF2 EIF3A SPATA24 STING1 CHRNB4 MLIP RAB3C RGS10 TNNC1 TAB1 ITIH1 STIMATE-MUSTN1 LRP11 FBXO32 ARHGEF19 QDPR PDE8A PSMA1 NUP43 ULBP1 POFUT4 NTHL1 BCR E2F6 ADPRHL1 ADAMTS7 WNT9B ATP5PF GABRD KANSL1 CHRNA5 COPB1 GALC FAM91A1 NUP214 POC1A SYNPO2L FAAP20 RPS19BP1 COL4A2 TATDN1 KYAT3 HCRTR2 SGSM3 FDFT1 INTS10 PDE3A P4HA1 TYW5 GBP6 MYOZ1 LRRC37A2 GARIN1B CASP9 FBLIM1 VIT PTPN21 RAB1A PLD1 PLEKHM1 CDC23 PXN MAPT ST13 SPATA32 RNPS1 PLEKHA1 CYP2R1 TTN CHRNA3 MSS51 PGP TRDN ADAMTSL3 ALPK3 DOK2 STRN RPRD1A C18orf21 CPLANE2 PRKCZ ZNF397 KLHL38 FAM131C MZB1 SEC24C ACTR2 NT5DC2 RAF1 KIAA1328 RWDD2B ETAA1 DNAJC18 RASSF8 GRK5 BAP1 ATP6V0C SPATA7 APOH DCUN1D2 ZC3H12D RSPH6A DDI2 GTF2B GMPR MTSS1 MLST8 STRN4 CTSB VTI1A MKRN2 TWF2 ECD TMEM212 ANKRD10 GINM1 SLC1A4 FGFBP2 RAB35 SLC23A1 ZNF592 SOX6 AGMAT FOXA3 GNPNAT1 TLR9 SPRING1 ETF1 CYYR1 CALCB TMEM100 TPD52L1 GABPA PTPN14 LYZL1 GIPC2 DRICH1 FKRP PLEKHM2 ADCY9 GBP2 ROCK2 ARL6IP5 RNFT2 CLCA2 HDDC2 ALAS1 CXXC5 ERCC1 CHCHD10 MUSTN1 TSEN2 BRICD5 GNL3 TDP1 SSTR5 CLCNKA FHOD3 PSME3 LGALS8 AP3M1 TMEM43 ZSCAN30 LRRC37A LRRC8B SLC6A6 ARL17B CFAP70 PLA2G1B PKN2 SRL TIMP4 PSMA4 FERMT2 PCTP RAB44 CYSTM1 BNC1 CAMK2G HINT3 UCK1 MCM9 DEFB134 CCDC136 ANXA7 ABCA3 HABP2 RAET1E IRF2BP1 FAM149B1 NCOA7 HLF ICMT PPIL4 SLC35G5 BTBD10 CEP85L TMEM82 SPPL2C CALU SQLE E4F1 PHF7 HEMK2 HNRNPLL CLCA1 ZNF598 ARL17A MMP11 DNAJB4 SOX8 CD83 HSPB7 GRTP1 AXIN2 TRAF7 MFHAS1 CLCNKB RFT1 BAG3 SELENOF GBP3 SLC9D1 STXBP4 RGS6 NIN KIF20A RRAS2 COX11 CELF4 KCNK10 CD38 ST6GALNAC5 CCDC141 GFRA2 KLHL25 FGFBP1 MYL4 SLC67A2 MIF AOC2 WASHC5 SLC1A3 PBRM1 PLN ATF4 LAMP1 RAPGEF1 ZZZ3 ACOT7 ELP2 HS2ST1 CCT8 QPCTL TOM1L1 NDST2 PGR NEIL2 GLYCTK SGO2 MAIP1 FGF17 SLC66A3 MATR3 XPO7 HEATR1 ACTN2 NEDD4L UBA3 LRRC8C GPR153 STAB1 SH3GL3 HR GPR65 WNT3 ZSCAN2 BRD8 SEC11A RBMXL1 NTAQ1 MRPS16 MOCOS SPRED2 NISCH RAB26 SESTD1 EML2 NMB CRHR1 PDE3B RNF207 TRMT11 FUBP1 FLNC SPEN LMF1 FAM78A ZC3H14 LATS1 KCTD3 CIMIP5 RPLP0 SYMPK BECN1 SIX5 LSM3 FTCDNL1 ST6GALNAC3 USP16 DNAJC9 GOLGA6L4 ADAMTS5 PLK2 SPATS2L TYW2 CLRN2 GCN1 ADSL SVIL GBP4 ATXN1 XPC NRDE2 LMO4 SMARCB1 EOGT EIF2AK2 RAET1L PRKCA DNAJC21 STH GAPT RPRML CLDN23 MORN1 ITIH4 IRF5 PRDX3 FBXO46 AK5 PSAP NUDT13 ADAMTS1 SH3GLB1 FOXP1 GBP1 HRK CALCA GBP5 RNF217 MORF4L1 DEFB130B ZNF70 MYLIP NOVA2 COL4A1 ACTBL2 ZSWIM8 DCBLD1 SFXN4 CASKIN1 ARHGAP27 FAM86B1 TSC2 MCHR1 MIEF1 WDR73 CHCHD1 RBSN SFMBT1 APP MCU XPNPEP3 PKD1 PRKCD HEY2 GPATCH11 UQCC5 ADK CTNNA1 SNRPD2 DMTN KATNA1 NADK2 ERI1 NEK4 EML5 NEXN GHSR CEP68 MAP3K7CL PAIP2 GBP7 AKAP13 POMT1 TNPO3 MRTFA DNAH1 SYNGR3 OPN1SW MMD LRRTM2 PPM1M PCMT1 SRSF3 ZBTB17 DEFB136 MIGA1 SIRT4 SIL1 MEIOSIN C22orf15 BHLHE41 EPHA2 MAPRE2 SLC2A11 ASCC1 INPP5F PPP3CB KCTD18 AKR1E2 DMWD TMEM182 C2orf69 LTN1 EFCAB11 CHCHD4 AFTPH DNASE1L2 RPS6KC1 TIAL1 MCMBP AGAP5 SKI ECI1 SLC25A34 NPW ZNF396 FOSB COMTD1 HES3 GALNT1 CEP112 VDAC2 ULBP2 TAPT1 RAET1G MITF ITPR2 MTR PTH STK38 SEC23IP ACADM TFAP4 CPNE5 MKRN2OS NANOS1 SSPN VCL SRARP GRIK1 ANAPC16 PROX1 PPM1N DNAJB7 RGL4 GSC BACH1 GOPC STYX EGR1 TTC8 OIT3 DEFB135 HEATR5B DERL3 VPREB3 DMPK GIPR

Column: media-2.xlsx-S14-Unnamed_2
Caption: 5,900 HCM cases, 68,359 controls and 9,492,702 variants with a minor allele frequency (MAF)>1% (**Supplementary Table 1**)
Genes (524): RBMXL1 HR MKRN2OS ATF4 AOC2 GMPR PLA2G12B POC1A NUP214 ADPRHL1 PGP SRSF3 SLC6A6 SPATA24 ZNF592 NUDT13 CEP112 ARL6IP5 LMF1 AFTPH NIN MOCOS INTS10 ACOT7 SNRPD2 TMEM212 TYW2 EFCAB11 ADAMTSL3 BECN1 MFHAS1 GFRA2 PPM1M CHD5 ZNF70 HDDC2 HLF TAB1 MIF EGR1 SELENOF PLD1 CCT8 HEMK2 SPATA32 DOK2 FKRP UQCC5 VDAC2 GAPT GRTP1 GHSR GBP7 BCR SYNPO2L MKRN2 COMTD1 ERI1 FERMT2 ADAMTS7 ZNF397 NHERF2 ITIH1 ECD DMWD MRPS16 PLN ZC3H12D ST13 CLCA1 ACTR2 ELP2 TMEM43 CHRNA3 PROM1 STK38 MCMBP GARIN1B TPGS2 ZZZ3 PPP3CB MED27 C18orf21 MAP3K7CL GLYCTK LYZL1 STIMATE TTC8 CCDC141 ECSCR MCHR1 ZNF396 SIPA1L1 FBLIM1 SESTD1 PXN ARL17A NPM2 ADCY9 PKN2 GSC NTHL1 ECI1 DMPK ARL17B EOGT FLNC DTNBP1 NOVA2 TNPO3 TRAF7 NEXN WDR73 APOH DNAJB7 FOSB CALCB MITF PGR AGMAT DCBLD1 ALAS1 NEK4 RWDD2B BRICD5 NDUFB9 NEDD4L NPW KCTD3 PKD1 GALNT1 CLCA2 STING1 RAET1G SLC35G5 RAF1 ANAPC16 EIF3A P4HA1 STIMATE-MUSTN1 SKI ERCC1 RNFT2 AP3M1 MLST8 PRKCZ WNT9B KLHL25 QPCTL COX11 MMD RPLP0 INPP5F USP54 SOX8 TTN SSTR5 DNAH1 SRARP VIT SLC2A11 TIMP4 RPRML POFUT4 MUSTN1 FGFBP2 LRRTM2 SYMPK NANOS1 KYAT3 RNF139 DERL3 MORF4L1 CHCHD4 LRP11 GABRD NANOS2 FGF17 ATP5PF RPS6KC1 MIEF1 RPRD1A DEFB136 SH3GLB1 NADK2 VCL USP16 SEC24C ABCA3 SLC66A3 BNC1 FOXA3 DEFB134 DEFB135 PPM1N CRHR1 PLAU MTR DEFB130A SRL SYNGR3 DNASE1L2 TRMT11 ACTN2 SLC9D1 FAM86B1 PRDX3 GPR65 CLDN23 GOPC MGAT3 SIRT4 CHRNA5 CHCHD10 GREB1 GBP5 OPN1SW PDE3A ARHGAP27 STRN4 MYPOP TMEM82 RNF207 XPO7 CLRN2 DNAJC18 DCUN1D2 MYOZ1 FHOD3 GCN1 RGS6 WASHC5 UBA3 KANSL1 SLC1A4 KIF20A GIPC2 LATS1 IRF2BP1 MCM9 OIT3 SLC67A2 FNDC3B KCNK10 PLEKHM1 FBXO32 SPATA7 EIF2AK2 QDPR CLCNKB LTN1 WNT3 RBSN GBP4 SEMA3G NUP43 ATP6V0C SGO2 RAPGEF1 AKAP13 TNNC1 AXIN2 LRRC37A ROCK2 ITIH3 SFMBT1 PAIP2 DRICH1 MAPT BACH1 NTAQ1 RAB44 DNAJB4 GRK5 TNRC6B STH USP33 ACADM CAMK2G BTBD10 ALPK3 MAPRE2 NISCH SIX5 CIMIP5 ANXA7 FUBP1 RNF217 RAET1L PTH MCU ETF1 GOLGA6L4 PSMA4 KATNA1 ULBP2 POMT1 ZNF24 SLC35F1 ADSL RSPH6A SLC9A2 EPHA2 ETAA1 GIPR FAAP20 ST6GALNAC5 NCOA7 NRDE2 FDFT1 ASCC1 GTF2B PROX1 CD83 CDC27 MSS51 FAM149B1 SIL1 FGFBP1 ITIH4 SMARCB1 E4F1 ICMT SH3GL3 TWF2 SPPL2C NSF CXXC5 ATXN1 C2orf69 HS2ST1 GRIK1 MMP11 ACTBL2 FHIP2B GPATCH11 AGAP5 EML2 TIAL1 TATDN1 SPATS2L SPEN ITPR2 LRRC8B LGALS8 PLA2G1B TSEN2 PROB1 STYX MORN1 HNRNPLL MSI1 MYLIP TFAP4 RAET1E PLEKHA1 AK5 FAM91A1 XPNPEP3 TMEM100 CD38 IRF5 TRDN PDE8A PCMT1 RPL22 MATR3 SPRED2 LAMP1 PSMA1 APP NEIL2 HEY2 ZSCAN2 ZSCAN30 SEC23IP AKR1E2 VPREB3 CPLANE2 ZBTB17 DDI2 BAG3 LRRC8C MLIP RPS19BP1 FTCDNL1 BHLHE41 PRKCD GBP3 SLC23A1 PRKCA PPIL4 CELF4 BAP1 RAB35 RASSF8 COPB1 RGL4 NT5DC2 HEATR1 CEP68 HEATR5B MRTFA ULBP1 SLC1A3 RAB26 TSC2 CALCA RNPS1 CCDC8 PBRM1 RFT1 ADK CEP85L RTN2 RAB3C DMTN CDC23 CALU CYP2R1 STXBP4 ADAMTS1 CHCHD1 ZSWIM8 MZB1 MIGA1 PLEKHM2 PHF7 CPNE5 SOX6 TOM1L1 MYL4 FAM131C CLCNKA HSPB7 CTSB ZNF572 HRK LMO4 DNAJC9 TNKS ANKRD10 SPRING1 TMEM182 PTPN21 ADAMTS5 GINM1 LSM3 GBP2 NMB XPC ATP6V1F PCTP PRAG1 GNPNAT1 RGS10 SSPN ARHGEF19 CYYR1 CTNNA1 NUDT18 PSME3 PSAP SLC25A34 RNF146 RAB1A GPR153 GALC SQLE EML5 TYW5 HABP2 NDST2 GLIS2 GABPA SVIL CASKIN1 CFAP70 UBE2D2 SEC11A STAB1 CASP9 COL4A2 CHRNB4 HES3 FAM78A GNL3 LRRC37A2 PTPN14 SLC28A1 GBP6 SFXN4 VTI1A TPD52L1 MTSS1 KIAA1328 FBXO46 ZC3H14 E2F6 STRN WDR82 CCDC136 SGSM3 TAPT1 PLK2 COL4A1 BRD8 RRAS2 KLHL38 TLR9 KCTD18 CDKN1A GBP1 UCK1 ZNF598 CYSTM1 ST6GALNAC3 FOXP1 C22orf15 PDE3B HCRTR2 HINT3 TDP1 DNAJC21

Column: media-2.xlsx-S15-Supplementary_Table_15_TWAS_in_cardiac_tissue_left_ventricle_atrial_appendage_using_S-MultiXcan_GTEx_V8
Caption: 5,900 HCM cases, 68,359 controls and 9,492,702 variants with a minor allele frequency (MAF)>1% (**Supplementary Table 1**)
Genes (1448): TCP11L1 CILP SFI1 RNH1 DHFR2 RPL4 SOX8 FRRS1L NEK8 CFAP263 SQLE FYRD1 GOPC LEFTY2 TNFSF13 MGAT4A RPS7 PLEKHM2 HSPB8 SETD9 SNCB ITGBL1 SMIM43 ATP2C1 FOXF1 YBX3 TRPC4AP TSLIG2 CLCNKB RBAK SLC44A2 LRRC37A INPP5F FEN1 TAB2 NOS1AP ADH5 GDPGP1 HNRNPU RGS11 ARHGEF5 EXOC1 YES1 HSPB2 EPHB1 ALDH5A1 PRKCH TACR2 SP3 TMEM182 CCNI TAGLN3 DNAAF4 MRPS14 DCK LGR4 FAM111A WDR73 WHAMM EXOC7 ZBTB26 LRRC43 FHOD3 ZFP36L1 NHERF2 NIM1K PCDHGB1 IL4R FDPS ERBB2 PRRX1 RTN4 PDLIM3 PHETA1 CLOCK ESRP2 PCDHB3 ANTXRL GANAB NTAN1 SCAMP3 COL18A1 STIMATE SMARCD2 ATP1B1 UTP6 BMP4 POPDC1 ADAM28 RNF169 NAB1 LUC7L2 H2AX APC U2AF2 SEC24D LURAP1L CCNY ZNF839 STON2 CHST9 ZNRF3 CAPZA2 UTP18 VSX1 APOBEC3G SBNO1 TBC1D32 SV2B NT5DC3 CMTM3 TBCB SENP8 KATNB1 TTC9 MUSTN1 FDXACB1 ABCD2 STAC3 ARHGAP42 BACH1 SLC22A7 RPS6KL1 TCN1 CCDC7 PRKCA POLK PIM1 U2AF1L4 GOLGA6L4 KCNJ11 TRDN HSP90B1 POLR3K LGALS7B TLR5 POPDC3 NACA BLVRA HSPBP1 CTSW OSR1 DHODH REEP3 INTS7 ITPR3 NRAP FGFR3 WT1 TYW2 MOCOS EHMT2 ACTN2 NUBP2 FNDC3B EOGT PARD3 STK10 TELO2 STRN ANAPC13 BHLHE41 GPC6 ZNF592 SPMIP8 SCAMP5 GPX3 MPDU1 CATSPERZ ARFGAP3 NCEH1 PPP1R18 POC1A MST1R IDH1 NUPR1 ZC3H14 C11orf98 CMKLR1 KIF16B CLMP NUTM2A RNF149 NT5C3A GSC SLC7A8 CCDC141 FKBP2 MTHFR H3C1 ACBD4 MAP1LC3A POMT1 PPIL4 DEPDC7 RASL11B EDARADD LGALS3BP SLC25A24 LUC7L3 PIKFYVE ZNF408 AP5Z1 RHPN2 PPP2R1B GGT7 PANX1 FBXO27 GPR22 CIT DDX42 TMEM70 ZNF704 SLC19A1 GABRP GPR88 SRL TMEM176B STAB1 BTD E2F6 WDR90 BAD PLEKHA3 CSNK1G1 MMP11 OSBPL11 FAM110D CAPN11 SLC16A3 DGAT1 NUFIP1 DLEU7 RUSC1 CCNT2 CYP4F11 LRP5 PRDX1 BTRC NEFH GCNT2 LYSMD2 GCSH PSENEN TTC8 SZRD1 MFHAS1 OR5K2 KANSL1 XPO4 GTF2A2 TMEM198 PPP3CC CCL26 C7orf25 CXCL12 TIGD5 SENP3 SMARCA4 CRIP3 BAK1 GPATCH11 SIAH2 VWA7 CDC26 PBLD WDR91 PCBP1 ZNF160 PCDHGB6 C3orf18 CDV3 REX1BD GPR156 MYL6 C5orf47 TNPO3 CACUL1 SEC24C ZNF664 ZDHHC11 DZIP1L PCSK4 EXOC6B ZNF552 SLFN5 SUGP2 PRX SLC19A3 EVI5L TEDC1 FABP2 XRCC4 MRPS21 DHTKD1 SURF1 HOOK3 ZNRD2 UCN DIP2B CYB5D1 NMB ORMDL3 GALC TMEM216 ICAM1 PRDX3 SPCS2 ACOT1 GINM1 ACSF3 TNNC1 CD28 IQSEC3 C18orf21 ACYP1 IFRD2 ART3 FAM78A GORAB SYNPO2L CLDN12 ANKRD17 ATF1 MADCAM1 PIK3R4 TIGD7 ZBTB5 KCND3 NRN1L UBASH3A TMEM245 GAR1 RNASEH2C ETFBKMT GTSF1 NTNG1 RASA3 OCA2 SEMA4D MYOZ1 BNIPL FAM237B HIKESHI ARL8A ISY1 SLC23A1 SPA17 RPS6KA4 ZNF415 SASH1 METTL2B GPR65 ECI1 FRRS1 RNF167 ZBTB17 CEND1 IFI6 TIMM50 NAE1 NSMCE3 FAM110A RBM5 CCDC163 MPEG1 TRIM2 CLDN20 DDI2 ARMC6 RNFT1 FAM222A TESK2 NIBAN2 FPGS DDX28 ACSS2 POC1B NDUFV2 NSF TBCD DNAJB7 WNK2 PXN XRN1 SPNS1 PNN MAP3K10 SLC7A5 CLEC11A ARHGAP19 RAD9B PTPN21 FZD2 FMNL2 PLN EPN1 ACSL5 POM121C MAP3K11 SLC7A9 OR2W3 ELF1 NR1H3 ARHGAP17 LBHD1 MYL4 MRGPRF ARMC8 MRAS PIGU RRAS2 KLHL40 GNB4 PHPT1 TMEM150C NLRC3 ELOVL6 SLC30A2 SEMA3B AKAP6 MTSS1 TPGS1 TM4SF1 SETD4 TMED3 UBA7 CEACAM19 EMB CERS5 CDKN1A LRMDA EPHA2 OSER1 FAM131C TYK2 CDC5L HEATR5B SPATA4 PIAS2 MAFG ATF4 MCL1 CCDC17 NCLN SULT1A2 TENM2 NEK11 USP31 GLIPR2 H4C9 HLCS STBD1 DYNC1LI2 GRAP QSOX1 NET1 MARK3 DAG1 AK4 NAA60 FEM1A WTAP DEF8 SSR1 DNAI4 LYST MGST3 GNAI1 MAD1L1 WDR27 HOXC6 MARVELD2 RBM4B MUTYH PHACTR4 SENP6 PEPD CASQ2 NOD2 CIZ1 PWP2 MT1H C1QTNF4 NCK2 DAPK3 TIMM8B POFUT4 METTL16 QSER1 SLC8A2 VASH1 TROAP PLD3 CELA2B HSD17B14 RPF2 PROM2 ABRAXAS2 CCDC136 GNRHR DNAJC18 USP53 FES TTC9B PYHIN1 GBA1 STT3B KPNA4 DMTN ZNF34 ZFYVE26 MAP3K3 PIGP ITGB3 VCPKMT RNF34 C10orf62 BTBD10 IP6K3 TIPARP UBE2R2 ZFYVE16 CBR1 TMEM69 TMEM151A PRSS3 EIF4ENIF1 SHOC2 SKA2 DES CPNE3 MAP4 TSC2 GRB7 DYM TMEM106C DOT1L BAIAP2 LY6G5C ATG5 ARHGEF10 A1BG CYP2C8 FERMT1 ANKLE1 ZRANB1 GDPD4 HIGD1A ATF5 HSF1 NDUFS7 MMP1 SPPL2A DGKB STARD13 TNFRSF11A FBXW4 HOXC5 VMA12 CDC50B LRP2BP PDZK1IP1 ZNF429 RER1 CYP2R1 SHCBP1 SEC62 PATL1 KRR1 SETBP1 SORBS3 GNA13 TMEM167A LOXL2 OPN4 MOB1B NAXD MMP15 ZNF396 GFM1 VPS52 TADA3 DNAJC15 FMC1 TPD52L2 C1orf122 COMMD5 SYT11 ZNF98 MAST2 BMS1 HIPK3 RAB15 MRPL55 PRKAB2 CERKL TDG ARHGAP27 UBE2I KLHDC8B ZNF527 PDZRN3 BLACAT1 PRICKLE1 ZNF12 PRPSAP2 AHR MRPS5 UQCC1 PLPP5 KIF21A SLFN12 EEF1G NFATC3 VCL TRAPPC12 ANKRD2 PRKRA ALPK3 UBR4 SUMO4 DYSF MICOS10 AKAP13 N4BP2 WDR46 CPN2 CACNB4 COPZ2 DCAF6 FOXRED1 NPC1 TRMT44 CTSC BTAF1 RMI2 SERP1 PTCH1 SFMBT1 HYAL2 FAM117B CACYBP PKP2 CDKN3 NAT8 TMEM256 CTIF RCHY1 SSPN CEP72 UBE3B SPON1 SLC2A12 RAB5B ADAMTS7 CEP63 COX20 HPCAL4 MVK RARRES1 SEC23IP CP TNFSF12 CPSF3 LDB3 FGF1 ZSCAN30 RAB11FIP5 BOD1 FMNL1 NEK4 HSPB7 FLI1 MARCHF5 RPS27A ARPC4 DPP10 CLCNKA PDPK1 NPPB ERICH4 ADAMTSL4 PTHLH GET1 RAG1 STKLD1 APOA4 SLC35F1 C1orf174 RPL3 C1orf226 FIBP PTPRB NISCH NR2C2 PCDHGA11 CNTN6 STX3 FUOM MTMR9 PWWP3A FAM47E CNOT11 RSPH14 FHIP2B MAEA ANKRD40 FAM20B CALM1 ITGA7 HHATL SPATA24 CCDC88B LETM2 CHRNB1 RPUSD4 RSRC1 RNF215 PTPN12 HINT3 ZNF783 GXYLT1 SEMA3A ZNF14 PPP1R13L TMEM204 PDLIM1 WAC ARHGEF4 SEMA4B KCTD20 ESS2 MICB EPM2AIP1 NUBP1 SEZ6L METTL21A RPS3 ZNF208 GVQW3 BLK OGG1 GOSR2 TP53I13 EIF2AK2 MYOZ2 CELA2A MSH6 SLITRK6 SLC44A1 CHST6 MLXIP EXOSC3 UBE2K RAB40B COX19 C2orf15 ABCC5 HEMK2 CCDC85A PCP4L1 SH2D7 ELMOD2 PPP1R15A KDM2B TCEA3 UBR3 RIPK2 CHPF MYF6 SLC35A3 PIGV NUDT13 RAMAC TLE2 DUSP5 DDX52 ZBTB44 IGFBP4 TIAL1 FAM171A1 HACL1 CUL1 TPGS2 BTBD1 ABHD2 AKTIP DDHD2 CDKL1 UQCC5 REG1A MARCHF3 SBF2 DDX10 TYRP1 TRIM63 CNTFR HELZ ZNHIT6 RAET1E MT1M ZNF280D SERPINF2 IFT88 SUCLA2 TP53INP1 NKTR CPLANE2 ECHS1 FGFR1 RBM6 DHX36 C8orf48 HLTF RGS10 ITIH3 PGAP1 ZNF587 BICC1 HIPK4 TFCP2L1 SULT1C4 OIT3 XPC FERMT2 CCDC194 DKK1 ACP2 HEY2 GON4L STING1 ZSWIM5 SPTB PCSK2 AIP ARL17B MRPS16 WNT3 FAM240C RPP30 ARHGEF19 HCN3 EDC4 RPS16 CDC27 SNAP91 ENOSF1 CCL13 CFAP61 PSMG1 CRACR2B RTN4RL1 TENM4 CC2D2A CHD1L KCNJ12 TBC1D8 PMEPA1 LYN ANKRD36C LPAR3 TTC3 BTN3A1 RIPK1 WDR83OS SLC1A5 UTP3 SH3BGR KRT23 SIM2 PPP2R5A RDH5 SRARP KCNS3 SACK1B PNMT ELMO2 MPPED2 GATAD2B SEC11A BAG6 CABCOCO1 AOAH PDE8A PTRH1 GRN RNF185 COL5A2 DMPK TIMP2 LEFTY1 TSPAN2 RHOG CYP4F12 IKZF3 KDM6B MINDY4 ZNF229 METTL4 SDR39U1 IL17D NNT EPC1 CD300C KY ARID2 ASS1 GLT8D2 RANBP3 SPRY4 SNORC SPATS2L BEAN1 MLST8 CDKN2D NSUN3 RSPO3 B9D1 ZNF611 SOST LTBP3 CFAP96 C1QL3 FBXO11 IQANK1 TCP1 NFATC2IP PHLDA1 EEF1D DDB2 AK6 MORC2 ZNF726 CD180 TNN CIB1 RASGRP3 WWOX EPHA1 FKBP7 ARL1 NLRC5 ARMH3 SMAD3 XKR6 KCTD9 MRPL38 HSPA4 ZNF772 SGIP1 CTNNAL1 VMAC LRIT3 PROM1 ARHGEF2 LRIF1 KBTBD12 DUS2 RAB40C HCRTR1 CRYGD ANKRD13B GABARAPL1 ENTR1 KLRG1 RPAP2 PPP1R21 SNRPA ZNF70 ADAM33 KAT5 IFT81 QPCT CACNA2D2 COMTD1 KCNAB1 SCGB3A1 MSH4 ANKRD9 TMEM43 SLC7A6 TRPM7 LSMEM2 TNNT1 IGFALS C19orf38 GSTT2B LYRM4 RAD18 COL4A2 SRSF3 SYMPK KIF15 SLC25A39 CYP1A1 TANC1 GNG5 USP25 ARL17A ZNF10 SPTBN5 MRTFA HCFC2 TWF2 ARL6IP1 OSBPL10 TEAD3 GYG1 TMEM97 TLR9 CLN3 DDX23 MS4A14 MYBPH ZNF165 PTPN5 CTSH PPARGC1B NOVA1 GALK2 TRAPPC6B AP2S1 ZNF676 ZNF287 WDR19 RPS15A MYO9B ZNF624 MAPT TAMM41 PDCD6 SIRAL1 KCNA4 DCAF15 HEATR1 C11orf52 BCAR1 TAL1 RPF1 MFSD1 ZNF385C REM1 GLB1L2 POLDIP2 FGL2 ECE1 NUTF2 KCTD4 ILF3 PXT1 PRMT6 SLC25A51 SGF29 LPCAT2 ST13 PODNL1 SKI PLEKHA6 RAB5A CDC42 RGL4 GNGT2 TMEM184A PRKD3 FOLH1 ZNF347 FNIP2 ATP13A3 PTPRE ALKBH5 VEGFC L3MBTL1 TARS2 TXNDC11 KCNMA1 A2M SEMA4A SRP19 IBA57 MMP25 COX16 MLF1 TENT4A DGKG DNAI3 KDF1 LIMA1 KCNA2 WDR81 MVB12A IGHMBP2 NEIL2 VPREB3 SLC29A4 ZNF652 KIRREL3 LLGL2 RABGAP1 KCNA3 BOP1 TNFRSF19 HOXD8 CACNA1D KBTBD3 CNOT8 ZNF257 ADSL SMARCAD1 KCTD7 LBR RMC1 PTPRC DLG5 SEPTIN2 LETMD1 PIERCE2 SNN ARL6IP5 DNASE1L2 PLEC OLFM2 HEMK1 FAM234A RMND1 CHMP4C PINX1 CNGA4 ANK3 DYNLRB1 FOXN3 ABHD8 EID2B SLC6A6 SMARCD3 MLH1 MEIOSIN ANKDD1A LUM ZBTB32 SMARCB1 BABAM1 FAM237A NACAD SYNM RAB37 JPH2 CDK5RAP1 ATP6V1F ENPEP RUSC2 MSRA ANKRD12 S100A3 CCND2 GRAMD1B LSM1 SIL1 MYDGF INKA1 FAM76A UBR1 CLHC1 TRIL EPAS1 MTCL1 ACKR2 SLC9A3 MYH7B TFB1M TNS2 PRAG1 MECR MST1 ALAS1 EPB41 ABLIM2 AFMID FRMD4B POLR3D TRIM11 CEBPZOS NAGPA SPATA1 IFT140 SCOC GDPD3 PENK KDELR2 EXOG BEND5 WDR11 PPP1R7 SAT2 KLHL27 WARS2 CYP8B1 ZSWIM8 VWA5A ABITRAM ASB1 ZNF644 PIGH CNTLN FBLN5 TAOK1 MRPS33 RNF170 DUSP3 ROBO4 ZWINT MGRN1 UBE4B RFX8 MAP3K2 SNRPA1 RFT1 CSK MSI1 ZNF202 SPPL2B FBXO22 PPCDC IFT54 STK40 PHF10 TTC16 TMEM168 SOCS6 CFAP68 GOLPH3 PGAP3 LMF1 CRIPTO WDR82 CD79B ZNF253 SECISBP2L PWWP2A TULP4 GPX1 INHA COG5 CMYA5 STEAP1 PTGR1 MMADHC PAAF1 ZNF708 TEKTIP1 ESRRB EDEM2 PLD6 INPP5K CLGN PPP1R14B GPR157 DPYSL2 KCNK7 DCBLD2 SCUBE2 UST RILPL2 TBX20 MROH6 LYPLAL1 PLVAP KCNK3 HBP1 KCP BSG ZFP62 PPP1R1A GPC2 MXRA7 LPL PROB1 WIPF1 FAABTP ASIC1 TECRL DPH3 CLDND1 ROM1 MADD STON1 COX14 EIF2B2 RHOBTB2 MIA2 NFATC2 CDH17 HOXA3 RNF139 LSM14B SMTN RAET1G TTN MNS1 PIGX FBXO32 GPR132 TTF2 TM6SF1 HAGHL CSRNP2 IGSF6 TRIM65 GPR153 PEX5 PCDHGB5 SLC35H1 TBC1D2 PLEKHA4 TUFM GARNL3 CRMP1 PIWIL4 C12orf43 SEMA3F SLC17A9 DERL3 SCYL3 SUCLG1 EIF1B NTAQ1 CHCHD4 PNKD IQCH REEP6 CFAP20 LATS1 ST6GAL1 CCPG1 RASGEF1C DNAJC11 LSM4 SIX5 MAN2B1 ARHGEF12 YY1AP1 RNF6 DNAH1 IFNAR1 NSD3 USP4 HLA-DPA1 COPRS MAP3K1 ARPC5 ZNF169 NUDCD2 IFT70A CBR3 ADPRHL1 SLC35D4 ERO1B PCNX3 FCAR ADAM32 HYAL1 RFTN2 RAB11FIP2 ARHGEF39 NUDT12 DHDH P2RX4 NGDN XPO7 VPS13A MEIOB TTYH2 C20orf203 ZYX CPT1C ARHGAP1 ANKRD44 CGB7 ABCF2 RNF150 TAPBP SLC1A3 CHRAC1 DTX4 CCDC54 HFE XPO1 ARHGEF3 ATF7 AKT2 ZNF480 PHACTR1 CCDC9 FARS2 DYNLT5 CD302 GPN2 HSD17B11 POLR2A RNF123 COQ7 UBE2L3 VASN SLC41A1 CDH13 NGRN C11orf24 SNTB2 LRRC61 CTSB SELENOM PPM1M EFNB3 PROCR CHRNA5 MRE11 GAPDH ABHD16A PUS1 STX19 MACROH2A1 TMEM200B TEX52 PJVK CFAP43 EPB41L5 GFI1 FAAP20 DMWD PRPF4 AGAP5 TIRAP CCDC92 RAPGEF1 BACC1 NPIPA1 CLDN23 IGSF11 HLF MRPS22 GDE1 BAZ2A KIF1C ECM1 CAPS C1GALT1 ZNF569 UBE2D3
